Gene lists read by software from the paper's tables and supplementary files (Rummagene). Names were converted to human gene symbols, whatever the organism studied; row order is not kept.

Genes (26): DNA2, TEAD4, HBB, TRIP6, SYNM, IL10RB, CCNI2, PNCK, KHK, DOK1, ZSWIM8, CREBZF, PIP5K1A, CDC25C, SLC5A11, ASPH, CD248, POGLUT3, MACROH2A2, SAMTOR, SPINK4, EYA2, MLEC, NARF, HBA2, DIS3L2
Column: v1.xml-TABLE_2-Gene

Genes (6): GSTA1, SLC22A5, ICAM1, NOD2, IL22, DUSP1
Column: v1.xml-TABLE_3-Unnamed_0

Paper: PMC13794099
